Source: Rummagene, which extracts columns of genes from supplementary tables. Genes are given as human symbols even where the study used another organism, and not in the table's order.

Genes (7): IDH1, NPM1, NRAS, RB1, RUNX1, SETBP1, SRSF2
Column: cancers-15-02305.nxml--Discordant_Mutation
Caption: 9 (0.68%) were found in only one of the paired samples, i.e., were discordant (**Table 4**)  Discordant samples (n = 9): mutations found in only one of the paired samples (i.e., either in the peripheral blood but not in the bone marrow, or vice versa)NPM1ASLX1SETBP1NRASRB1SRSF2RUNX1IDH1

Paper: PMC10136651
